Paper: PMC6191492
Gene lists read by software from the paper's tables and supplementary files (Rummagene). Names were converted to human gene symbols, whatever the organism studied; row order is not kept.

Column: fncel-12-00352.nxml--Gene_symbol
Caption: Microarray analysis of total RNA isolated from microglia and astrocytes treated with Th**1**  Genes highly regulated in microglia and astrocytes in response to Th1-derived effectorsCxcl9UBDGBP6Gm4841Ccl7BATF2Tgtp1/Tgtp2CALHM6CD74Serpina3gSSTR2ACOX2DIO3HPGDUGT2B28MYBCOL14A1Pdlim3SFRP5TMEM232Gene symbolPLBD1Ccl8Ly6aIL12RB1SLCO3A1Tlr12SLCO2B1GPR183CMBLDKK2CX3CR1STAP1ASB10MAMDC2MCTP1
Genes (26): ACOX2, ASB10, BATF2, CALHM6, CD74, CMBL, COL14A1, CX3CR1, DIO3, DKK2, GBP6, GPR183, HPGD, IL12RB1, MAMDC2, MCTP1, MYB, PLBD1, SFRP5, SLCO2B1, SLCO3A1, SSTR2, STAP1, TMEM232, UBD, UGT2B28
